Source: Rummagene, which extracts columns of genes from supplementary tables. Genes are given as human symbols even where the study used another organism, and not in the table's order.

Genes (24): IFNG, VTN, SAA4, AHSG, APOC3, FGA, IGFBP1, SAA1, ORM2, CCL19, CCL20, FGG, IL6, CD19, HP, MELTF, VGF, MMP9, F2, ORM1, TF, APOA1, SCG3, CXCL13
Column: jcav12p2243.nxml--Gene
Caption: (Figure 4D). As shown in Figure 4E, the most important module contained 16 nodes (MFI**2**)  PPI network of hub geneslog FCIL6MMP9F2HPAPOA1ORM1SAA1FGGAHSGAPOC3FGATFORM2CD19CXCL13IGFBP1CCL19CCL20VTNSCG3VGFIFNGMFI2SAA4

Paper: PMC7974879
